Paper: PMC10879012
Gene lists read by software from the paper's tables and supplementary files (Rummagene). Names were converted to human gene symbols, whatever the organism studied; row order is not kept.

Column: main.nxml-Table_3-Atoms
Genes (7): C12orf57 C2 C3 C4A C5 C6 C7
